Gene lists read by software from the paper's tables and supplementary files (Rummagene). Names were converted to human gene symbols, whatever the organism studied; row order is not kept.

Genes (36): ARF1, ARFIP2, ARMC10, ATP11C, CHPT1, CYB5B, CYB5R3, EXD2, GJC1, HK1, IFNGR1, ITM2B, MICU1, MMS19, NCAPD2, NCLN, NUP210, PLD1, PRKCD, PRKCQ, RAB1B, RAB22A, RAB2A, RAB3B, RAB8B, RIC1, RUFY3, SAR1A, SAR1B, SERPINH1, SLC26A11, SLC30A4, SMIM12, USP8, YKT6, ZDHHC20
Column: MSB-19-e11127-s010.xlsx-ARF1_Golgi_txt-pr1; MSB-19-e11127-s010.xlsx-ARF1_Golgi_txt-pr2
Caption: the list of Golgi‐localized Arf1 and GIV interacting proteins (Appendix Fig S1 and Dataset **EV1**)  Dataset EV1  Click here for additional data file

Genes (68): AHCYL1, ARF5, ARFIP2, ARHGAP32, ARHGAP39, ARHGEF10, CANT1, CCDC88A, CD99, CDC42BPA, CHMP5, COG3, COG4, DLG1, DNM1L, DTNA, EPB41, EPHA2, EZR, FAM171A1, FAM171B, FAM219A, GCC1, GDI2, GNAI3, GOSR1, HLA-C, IQGAP1, ITM2B, JPH1, KANK2, KIDINS220, MARK2, MYO1B, NUP107, PAK4, PALM2AKAP2, PKP2, PLEKHA5, PPFIA1, PPP1CA, PRAF2, PRKCI, PTPN14, RAB14, RAB1B, RAB6A, RABL3, RASAL2, RIC1, ROBO1, SLC20A1, SLC2A1, SLC5A3, SNX9, STOM, STX10, TBC1D22B, TJP1, TMEM115, TNPO3, TOM1L2, UNC5B, USP6NL, USP8, VPS54, XPO5, XPR1
Column: MSB-19-e11127-s010.xlsx-CCDC88A_Golgi_txt-pr1; MSB-19-e11127-s010.xlsx-CCDC88A_Golgi_txt-pr2
Caption: the list of Golgi‐localized Arf1 and GIV interacting proteins (Appendix Fig S1 and Dataset **EV1**)  Dataset EV1  Click here for additional data file

Genes (98): ARF1, ARF5, ARFIP2, ARHGAP32, ARHGAP39, ARHGEF10, ARMC10, ATP11C, CANT1, CCDC88A, CD99, CDC42BPA, CHMP5, CHPT1, COG3, COG4, CYB5B, CYB5R3, DLG1, DNM1L, DTNA, EPB41, EPHA2, EXD2, EZR, FAM171A1, FAM171B, FAM219A, GCC1, GDI2, GJC1, GNAI3, GOSR1, HK1, HLA-C, IFNGR1, IQGAP1, ITM2B, JPH1, KANK2, KIDINS220, MARK2, MICU1, MMS19, MYO1B, NCAPD2, NCLN, NUP107, NUP210, PAK4, PALM2AKAP2, PKP2, PLD1, PLEKHA5, PPFIA1, PPP1CA, PRAF2, PRKCD, PRKCI, PRKCQ, PTPN14, RAB14, RAB1B, RAB22A, RAB2A, RAB3B, RAB6A, RAB8B, RABL3, RASAL2, RIC1, ROBO1, RUFY3, SAR1A, SAR1B, SERPINH1, SLC20A1, SLC26A11, SLC2A1, SLC30A4, SLC5A3, SMIM12, SNX9, STOM, STX10, TBC1D22B, TJP1, TMEM115, TNPO3, TOM1L2, UNC5B, USP6NL, USP8, VPS54, XPO5, XPR1, YKT6, ZDHHC20
Column: MSB-19-e11127-s010.xlsx-Unique_proteins_both-AHCYL1
Caption: the list of Golgi‐localized Arf1 and GIV interacting proteins (Appendix Fig S1 and Dataset **EV1**)  Dataset EV1  Click here for additional data file

Genes (512): ABCA9, ADAM9, ADAMTS9, AGPAT1, AGR2, AGR3, AKR1C1, AKR1C2, AKR1C3, AKR1C4, ALB, ALDH3A2, ALG1, ALG10, ALG10B, ALG12, ALG1L2, ALG6, ALG9, ALKBH1, AMFR, ANKLE2, ANKRD16, ARHGAP5, ARID5B, ARL6IP1, ARL6IP5, ARLN, ASGR2, ASPH, ASTE1, ATL2, ATL3, ATP2A1, AVL9, BCAP31, BGN, BNIP1, BTG4, C11orf16, C11orf58, C16orf95, C22orf39, C2orf76, CACNA1A, CALR, CALU, CANX, CAST, CCDC22, CCDC47, CCPG1, CCR10, CD1C, CD1D, CD3D, CD3E, CDS2, CERS1, CERS2, CERS5, CES1, CES2, CES3, CFB, CHKA, CHRNB4, CISD2, CLCC1, CLEC14A, CLGN, CLN6, CLPTM1, CLPTM1L, CLTRN, CLUL1, COL10A1, COL11A1, COL15A1, COL1A1, COL1A2, COL20A1, COL22A1, COL25A1, COL3A1, COL4A3, COL4A6, COL6A3, COL7A1, COMT, COPB2, COQ10A, CPVL, CREB3L2, CSGALNACT2, CTSF, CYB5B, CYB5D2, CYB5R3, CYFIP2, CYP2E1, CYP2S1, CYP51A1, CYTL1, DAD1, DBH, DDOST, DDRGK1, DERL1, DERL2, DGAT1, DHCR7, DIAPH2, DIP2B, DLGAP3, DNAJB11, DNAJB12, DNAJB9, DNAJC1, DNAJC3, DUSP9, DYNC1I2, EBP, EBPL, EDEM1, EDEM3, EI24, EIF2S2, ELAPOR2, ELOVL1, ELOVL5, EMC8, EMD, EPHB1, ERLIN1, ERLIN2, ERN2, ESYT1, FAF2, FAM234B, FAU, FBLN1, FDFT1, FGA, FGB, FGFR3, FGG, FKBP7, FKBP8, FLT3, FMO5, FNDC3B, FXYD5, FZD8, G6PC3, GANAB, GCG, GDAP1L1, GDAP2, GGNBP2, GIMAP1, GIMAP1-GIMAP5, GNPTG, GPAA1, GPANK1, GPHRA, GPHRB, GRAMD1B, GVQW3, HACD3, HACE1, HM13, HSD17B2, HSD3B1, HSD3B2, HSP90B1, HTR1B, IER3IP1, IGFBP2, IGLL1, IKBIP, IL18BP, INF2, IRAG2, ISOC1, ITFG2, ITGB1, ITPR2, JSRP1, KCNQ1, KCNQ2, KCTD20, KDELR3, KTN1, LAMA3, LAMC1, LAMC2, LARP1, LCLAT1, LCN2, LCTL, LIPM, LMAN1, LNPK, LOC730098, LOX, LOXL1, LPCAT1, LPCAT2, LRAT, LRPAP1, LRRC25, LRRC59, LRRN2, LTC4S, LYPD3, MANF, MARCHF1, MARCHF2, MARCHF6, MARCKS, MATN3, MERTK, MESD, MFAP4, MGRN1, MGST1, MGST2, MIA2, MMP19, MMRN1, MOGAT1, MOGS, MOK, MOSPD2, MPDU1, MPIG6B, MRAP, MS4A12, MSH5, MSMO1, MTDH, MTTP, MXRA7, MYLK2, NAT8, NCEH1, NCR1, NECAP2, NINJ2, NKIRAS1, NOMO1, NOTUM, NSDHL, NT5C3A, OGN, OMD, ORMDL1, ORMDL2, ORMDL3, OS9, P2RX1, P3H4, P4HA1, P4HA2, P4HB, PAH, PAPPA2, PCNX2, PDE3B, PDIA3, PDIA4, PDIA6, PEDS1, PEMT, PFKM, PGGT1B, PGRMC1, PID1, PIGV, PKD2, PLA2G3, PLCD4, PLD3, PLSCR2, PMEL, PMFBP1, PNPLA6, POFUT3, POGLUT1, POU2F1, PPIB, PRAF2, PRDX4, PREB, PRELP, PREX2, PRKCD, PRKCSH, PRR11, PRSS1, PRSS2, PRSS3, PTDSS1, PTGES, PTGIS, PTGS2, PTN, PTPN1, PTPN5, PTPRN, PVRIG, RAB1A, RAB1B, RAB42, RABL3, RAPGEF3, RARRES1, RASGRF2, RCN1, RCN2, RCN3, REEP2, REEP4, REEP5, REEP6, RETREG1, REXO5, RHAG, RHBDD1, RNF5, RPL10, RPL10A, RPL10L, RPL13, RPL14, RPL17, RPL17-C18orf32, RPL18, RPL21, RPL23A, RPL24, RPL26, RPL26L1, RPL27A, RPL28, RPL29, RPL30, RPL32, RPL34, RPL35, RPL36, RPL36A, RPL36A-HNRNPH2, RPL36AL, RPL37A, RPL38, RPL4, RPL41, RPL5, RPL7, RPL8, RPL9, RPLP0, RPLP1, RPN1, RPN2, RPS11, RPS13, RPS14, RPS15, RPS16, RPS17, RPS2, RPS20, RPS21, RPS23, RPS24, RPS25, RPS26, RPS27, RPS27A, RPS27L, RPS29, RPS3, RPS3A, RPS5, RPS6, RPS7, RPS8, RRBP1, RSAD2, RTBDN, RTN1, RTN3, RTN4, SAMD8, SAR1A, SAR1B, SARAF, SC5D, SCARA3, SCD, SEC16A, SEC16B, SEC61A1, SEC61B, SEC62, SEC63, SELENOS, SERP1, SERP2, SERPINB7, SERPINH1, SGPL1, SHLD1, SLC16A14, SLC27A3, SLC35B1, SLC39A14, SLC39A7, SLC39A9, SLMAP, SMCO1, SMPD3, SNX11, SOAT1, SOCS2, SPTLC1, SREBF2, SSR1, SSR4, ST8SIA6, STARD3, STBD1, STC2, STIM1, STMN2, STT3B, STX18, SURF4, SYT8, SYVN1, TAP1, TAP2, TBXAS1, TCL1A, TECR, TEKTIP1, TLR6, TM7SF2, TMCC3, TMCO1, TMCO4, TMEM14A, TMEM18, TMEM185A, TMEM185B, TMEM205, TMEM212, TMEM214, TMEM215, TMEM230, TMEM259, TMEM45A, TMEM97, TMX1, TOR1AIP2, TOR2A, TP53I11, TPTE, TPTE2, TRAK1, TRAPPC2, TRAPPC2B, TRAPPC6B, TRIM61, TSN, TTC39B, TXNDC5, UBA52, UBXN4, UBXN8, UCKL1, UCN, UFL1, UGT1A6, UTP15, VAPA, VAPB, VIP, VKORC1, VKORC1L1, VMP1, VRK2, VSTM5, VTN, WDR83OS, WLS, XYLT1, YBX1, YIPF5, ZC3H12B, ZDHHC9, ZFYVE1, ZMYM2, ZNF33A, ZNF33B, ZNF501, ZNF804A, ZSCAN21, ZW10
Column: MSB-19-e11127-s004.xlsx-ER_HPA-Ensembl
Caption: surprise, the majority (76%; 1,437 proteins, including EGFR; see the complete list in Dataset **EV2**)  Dataset EV2  Click here for additional data file

Genes (511): ABCA9, ADAM9, ADAMTS9, AGPAT1, AGR2, AGR3, AKR1C1, AKR1C2, AKR1C3, AKR1C4, ALB, ALDH3A2, ALG1, ALG10, ALG10B, ALG12, ALG1L2, ALG6, ALG9, ALKBH1, AMFR, ANKLE2, ANKRD16, ARHGAP5, ARID5B, ARL6IP1, ARL6IP5, ARLN, ASGR2, ASPH, ASTE1, ATL2, ATL3, ATP2A1, AVL9, BCAP31, BGN, BNIP1, BTG4, C11orf16, C11orf58, C16orf95, C22orf39, C2orf76, CACNA1A, CALR, CALU, CANX, CAST, CCDC22, CCDC47, CCPG1, CCR10, CD1C, CD1D, CD3D, CD3E, CDS2, CERS1, CERS2, CERS5, CES1, CES2, CES3, CFB, CHKA, CHRNB4, CISD2, CLCC1, CLEC14A, CLGN, CLN6, CLPTM1, CLPTM1L, CLTRN, CLUL1, COL10A1, COL11A1, COL15A1, COL1A1, COL1A2, COL20A1, COL22A1, COL25A1, COL3A1, COL4A3, COL4A6, COL6A3, COL7A1, COMT, COPB2, COQ10A, CPVL, CREB3L2, CSGALNACT2, CTSF, CYB5B, CYB5D2, CYB5R3, CYFIP2, CYP2E1, CYP2S1, CYP51A1, CYTL1, DAD1, DBH, DDOST, DDRGK1, DERL1, DERL2, DGAT1, DHCR7, DIAPH2, DIP2B, DLGAP3, DNAJB11, DNAJB12, DNAJB9, DNAJC1, DNAJC3, DUSP9, DYNC1I2, EBP, EBPL, EDEM1, EDEM3, EI24, EIF2S2, ELAPOR2, ELOVL1, ELOVL5, EMC8, EMD, EPHB1, ERLIN1, ERLIN2, ERN2, ESYT1, FAF2, FAM234B, FAU, FBLN1, FDFT1, FGA, FGB, FGFR3, FGG, FKBP7, FKBP8, FLT3, FMO5, FNDC3B, FXYD5, FZD8, G6PC3, GANAB, GCG, GDAP1L1, GDAP2, GGNBP2, GIMAP1, GIMAP1-GIMAP5, GNPTG, GPAA1, GPANK1, GPHRA, GPHRB, GRAMD1B, GVQW3, HACD3, HACE1, HM13, HSD17B2, HSD3B1, HSD3B2, HSP90B1, HTR1B, IER3IP1, IGFBP2, IGLL1, IKBIP, IL18BP, INF2, IRAG2, ISOC1, ITFG2, ITGB1, ITPR2, JSRP1, KCNQ1, KCNQ2, KCTD20, KDELR3, KTN1, LAMA3, LAMC1, LAMC2, LARP1, LCLAT1, LCN2, LCTL, LIPM, LMAN1, LNPK, LOX, LOXL1, LPCAT1, LPCAT2, LRAT, LRPAP1, LRRC25, LRRC59, LRRN2, LTC4S, LYPD3, MANF, MARCHF1, MARCHF2, MARCHF6, MARCKS, MATN3, MERTK, MESD, MFAP4, MGRN1, MGST1, MGST2, MIA2, MMP19, MMRN1, MOGAT1, MOGS, MOK, MOSPD2, MPDU1, MPIG6B, MRAP, MS4A12, MSH5, MSMO1, MTDH, MTTP, MXRA7, MYLK2, NAT8, NCEH1, NCR1, NECAP2, NINJ2, NKIRAS1, NOMO1, NOTUM, NSDHL, NT5C3A, OGN, OMD, ORMDL1, ORMDL2, ORMDL3, OS9, P2RX1, P3H4, P4HA1, P4HA2, P4HB, PAH, PAPPA2, PCNX2, PDE3B, PDIA3, PDIA4, PDIA6, PEDS1, PEMT, PFKM, PGGT1B, PGRMC1, PID1, PIGV, PKD2, PLA2G3, PLCD4, PLD3, PLSCR2, PMEL, PMFBP1, PNPLA6, POFUT3, POGLUT1, POU2F1, PPIB, PRAF2, PRDX4, PREB, PRELP, PREX2, PRKCD, PRKCSH, PRR11, PRSS1, PRSS2, PRSS3, PTDSS1, PTGES, PTGIS, PTGS2, PTN, PTPN1, PTPN5, PTPRN, PVRIG, RAB1A, RAB1B, RAB42, RABL3, RAPGEF3, RARRES1, RASGRF2, RCN1, RCN2, RCN3, REEP2, REEP4, REEP5, REEP6, RETREG1, REXO5, RHAG, RHBDD1, RNF5, RPL10, RPL10A, RPL10L, RPL13, RPL14, RPL17, RPL17-C18orf32, RPL18, RPL21, RPL23A, RPL24, RPL26, RPL26L1, RPL27A, RPL28, RPL29, RPL30, RPL32, RPL34, RPL35, RPL36, RPL36A, RPL36A-HNRNPH2, RPL36AL, RPL37A, RPL38, RPL4, RPL41, RPL5, RPL7, RPL8, RPL9, RPLP0, RPLP1, RPN1, RPN2, RPS11, RPS13, RPS14, RPS15, RPS16, RPS17, RPS2, RPS20, RPS21, RPS23, RPS24, RPS25, RPS26, RPS27, RPS27A, RPS27L, RPS29, RPS3, RPS3A, RPS5, RPS6, RPS7, RPS8, RRBP1, RSAD2, RTBDN, RTN1, RTN3, RTN4, SAMD8, SAR1A, SAR1B, SARAF, SC5D, SCARA3, SCD, SEC16A, SEC16B, SEC61A1, SEC61B, SEC62, SEC63, SELENOS, SERP1, SERP2, SERPINB7, SERPINH1, SGPL1, SHLD1, SLC16A14, SLC27A3, SLC35B1, SLC39A14, SLC39A7, SLC39A9, SLMAP, SMCO1, SMPD3, SNX11, SOAT1, SOCS2, SPTLC1, SREBF2, SSR1, SSR4, ST8SIA6, STARD3, STBD1, STC2, STIM1, STMN2, STT3B, STX18, SURF4, SYT8, SYVN1, TAP1, TAP2, TBXAS1, TCL1A, TECR, TEKTIP1, TLR6, TM7SF2, TMCC3, TMCO1, TMCO4, TMEM14A, TMEM18, TMEM185A, TMEM185B, TMEM205, TMEM212, TMEM214, TMEM215, TMEM230, TMEM259, TMEM45A, TMEM97, TMX1, TOR1AIP2, TOR2A, TP53I11, TPTE, TPTE2, TRAK1, TRAPPC2, TRAPPC2B, TRAPPC6B, TRIM61, TSN, TTC39B, TXNDC5, UBA52, UBXN4, UBXN8, UCKL1, UCN, UFL1, UGT1A6, UTP15, VAPA, VAPB, VIP, VKORC1, VKORC1L1, VMP1, VRK2, VSTM5, VTN, WDR83OS, WLS, XYLT1, YBX1, YIPF5, ZC3H12B, ZDHHC9, ZFYVE1, ZMYM2, ZNF33A, ZNF33B, ZNF501, ZNF804A, ZSCAN21, ZW10
Column: MSB-19-e11127-s004.xlsx-ER_HPA-Gene
Caption: surprise, the majority (76%; 1,437 proteins, including EGFR; see the complete list in Dataset **EV2**)  Dataset EV2  Click here for additional data file

Genes (1120): ABCA7, ABCB6, ABCC4, ABCC8, ABCG1, ACAP1, ACAP3, ACBD3, ACCS, ACHE, ACSL4, ADAMTSL5, ADAT2, ADCY6, ADGRF3, ADI1, AFP, AFTPH, AGPAT4, AGTRAP, AHSG, AIG1, AJUBA, AKAP9, AKR1E2, AKR7A2, AKR7A3, ALB, ALG2, ALKBH5, ALX1, AMBP, AMFR, AMIGO2, ANAPC10, ANGPTL2, ANGPTL8, ANKRD26, ANKRD40, ANKRD49, ANO9, AOC3, AP1AR, AP1B1, AP1S1, AP1S2, AP3B1, AP3B2, AP5B1, APAF1, APBA1, APBA2, APC, APLP1, APOH, APOM, APP, ARCN1, ARFGAP1, ARFGAP2, ARFGAP3, ARFGEF1, ARFGEF2, ARFIP1, ARFIP2, ARFRP1, ARHGAP15, ARHGAP32, ARHGEF10L, ARL1, ARL15, ARL2, ARL4D, ARMCX3, ARR3, ARSA, ARSB, ARSI, ARSL, ASB13, ASB7, ASCC3, ASH1L, ASIC1, ASIC4, ASTN1, ATAT1, ATP11A, ATP2C1, ATP6V0A1, ATP7A, ATP7B, ATR, B2M, B3GALNT2, B3GNT7, B3GNT9, B4GALNT3, B4GALT1, B4GALT2, B4GALT3, B4GALT4, BARX2, BDKRB2, BEGAIN, BET1L, BGN, BHLHA15, BICD2, BIRC6, BLOC1S3, BLZF1, BORCS6, BPNT2, BROX, BRSK2, BSDC1, BST2, BTG4, C11orf24, C12orf43, C15orf40, C17orf75, C19orf18, C19orf38, C1QTNF2, C1QTNF3, C1QTNF4, C1orf162, C2orf80, C4BPB, C4orf33, C5AR1, C5orf15, C6orf132, C8orf34, C9orf85, CACNB3, CALHM5, CALML4, CAND1, CANT1, CAPN9, CASP10, CAV1, CAVIN4, CCAR1, CCDC110, CCDC126, CCDC136, CCDC154, CCDC170, CCDC186, CCDC25, CCDC68, CCDC69, CCDC71L, CCDC91, CCL15, CCL2, CCN2, CCNB2, CCNI, CCNI2, CCNJ, CCPG1, CD1B, CD1C, CD1E, CD2, CD300C, CD36, CD37, CD3E, CD40LG, CD44, CD59, CD68, CD74, CD83, CD99, CDC123, CDC25A, CDH1, CDH15, CDH9, CDK13, CDK15, CEP85, CERT1, CES2, CFAP141, CFAP20DC, CGREF1, CHEK2, CHI3L1, CHRM4, CHST11, CHST12, CHST13, CHST14, CHST2, CHST3, CIMAP1D, CIMIP5, CLASP2, CLCN5, CLEC14A, CLEC2D, CLSPN, CMTM4, CMTM5, CNKSR2, COG2, COG3, COG4, COG5, COG6, COG7, COG8, COL17A1, COL18A1, COL8A2, COLEC12, COMMD9, COMP, COMTD1, COPA, COPB1, COPB2, COPE, COPG1, COQ10A, CORO6, CPA2, CPA3, CPEB4, CPQ, CRACD, CRYL1, CSF2RB, CSGALNACT1, CST3, CTSL, CTTN, CUL5, CUX1, CWF19L1, CWH43, CXCL16, CXCL8, CXXC4, CYB5D1, CYB5R2, CYP2D6, CYP2U1, CYTH2, DAPK2, DCBLD2, DCC, DCLRE1C, DDX31, DDX54, DELE1, DENND11, DENND4B, DENND4C, DENND5A, DEPDC1B, DHRS11, DHRS12, DHX58, DKK2, DLK1, DLL3, DNAJC5, DNM2, DNM3, DNMBP, DOCK4, DOK2, DPH5, DPP7, DPY30, DRAM2, DSCAM, DTX3, DUSP10, DUX4, DYM, EAPP, EBAG9, EDN1, EEF1G, EFCAB14, EFHD1, EHF, EI24, EMC8, EMILIN3, ENPP2, ENPP6, ENTPD6, EOMES, EPHA2, EPS8, ERAP2, ERGIC2, ERI2, ERICH5, ERMAP, ESCO2, ESD, EVI5, EXOC3L2, EXT2, F5, FABP3, FABP7, FAM107B, FAM114A1, FAM149A, FAM174A, FAM174C, FAM178B, FAM184A, FAM199X, FAM20B, FAM20C, FAM219A, FAM219B, FAM222A, FAM228B, FAM229B, FAM241A, FAM3C, FAM78B, FAM89A, FAM8A1, FAR2, FBXL14, FBXL8, FBXO31, FBXW4, FCGBP, FCGR1A, FCGR2A, FEM1A, FEZ2, FKBP14, FKBP9, FKRP, FLNB, FLOT1, FMNL2, FMNL3, FNDC3A, FPR1, FRMD3, FRMD4A, FRMD4B, FSD1L, FURIN, FUT6, FUT7, FUT8, G2E3, GABRD, GAGE1, GAGE10, GAGE12B, GAGE12C, GAGE12D, GAGE12E, GAGE12F, GAGE12G, GAGE12H, GAGE12J, GAGE13, GAGE2A, GAK, GAL, GALE, GALK1, GALNT10, GALNT14, GALNT15, GALNT17, GALNT18, GALNT2, GALNT3, GALNT4, GALNT5, GALNT6, GALNT7, GALNT8, GAPT, GASK1B, GBA2, GBF1, GBP4, GCC1, GCC2, GCGR, GCK, GCNT2, GCNT3, GCNT4, GDF15, GDF9, GDPD5, GFRA1, GGA1, GGA2, GGA3, GIMAP7, GIPC3, GLB1, GLG1, GLIPR1L2, GLT8D2, GLYATL1, GLYATL1B, GLYCTK, GNB1, GNB3, GNPDA1, GNPDA2, GNPTAB, GOLGA1, GOLGA2, GOLGA3, GOLGA4, GOLGA5, GOLGA8A, GOLGA8B, GOLGB1, GOLIM4, GOLM1, GOLM2, GOLPH3, GOLPH3L, GOPC, GORAB, GORASP1, GORASP2, GOSR2, GPATCH1, GPC6, GPR107, GPR108, GPSM1, GRAMD2B, GSKIP, GSX1, GTPBP1, H1-0, HACL2, HCST, HDAC3, HDAC5, HELLS, HEPN1, HFM1, HGD, HHAT, HID1, HLA-A, HLA-DQB1, HMCN1, HMOX1, HOOK3, HOXB6, HPS3, HS6ST2, HSD17B13, HSPA12A, HSPB6, HYI, IFITM1, IFNGR2, IGF2R, IGFBP1, IGFBP5, IGFBP7, IGSF9B, IL17RD, IL18, IL6ST, INHA, INMT, INPP5E, INPPL1, IRX1, ISLR, ITIH2, ITIH5, ITM2A, ITM2B, JAG1, JAKMIP2, JAM3, JHY, KCNF1, KCNJ12, KCNJ18, KCNS3, KCTD15, KDELR1, KEL, KIAA0319L, KIAA1210, KIAA1755, KIAA2013, KIF12, KLF5, KLHL20, KRABD1, KRT2, LACTB2, LAMC2, LAMTOR1, LAPTM4A, LAPTM4B, LAT, LAX1, LCK, LDLRAD1, LFNG, LGI4, LGR5, LHFPL4, LHX1, LIG1, LINGO4, LITAF, LMX1A, LRAT, LRBA, LRIG2, LRRC27, LRRC28, LRRC4, LRRC43, LRRC63, LRRC8C, LRRTM1, LTBR, LY75, LYN, LYSET, LYZ, MAB21L4, MAFB, MAGEA9, MAGEA9B, MAL, MALRD1, MAN1A1, MAN1A2, MAN2A1, MANEA, MANEAL, MANSC1, MAP2K7, MAPK4, MARCHF1, MARCO, MARF1, MASP2, MATN3, MAX, MBNL3, MBOAT4, MCOLN1, MDFIC, MDGA1, MDM2, MED13L, MED8, MEST, METTL15, METTL26, MFAP3, MGAT2, MGAT4A, MGAT4B, MICAL2, MICB, MID1, MIF4GD, MIMS1, MINAR1, MKRN2OS, MLST8, MMP11, MPHOSPH9, MPIG6B, MPLKIP, MPPE1, MPZL3, MS4A12, MS4A3, MSH6, MVB12B, MYLK4, MYOM3, MYRIP, MZB1, NAA11, NAA25, NAB1, NADSYN1, NAPRT, NBAS, NBEA, NBN, NCKAP5, NCOA4, NCOA7, NECAB3, NEO1, NETO1, NETO2, NHLH1, NIPA2, NIPAL1, NKX2-1, NLGN3, NLRP2, NLRP5, NLRP7, NMT2, NNMT, NOD2, NOVA2, NPTX2, NPY, NRTN, NSF, NSG2, NSUN6, NTAN1, NTF4, NUCB1, NUCB2, NUDT18, NUDT7, NYAP1, NYNRIN, OAZ2, OCEL1, OGFRL1, ORM1, ORM2, OSBP, OSBPL10, OSBPL11, OSBPL9, OTUD1, OTUD6B, P3H2, PAGE4, PAM, PANK3, PAQR8, PARP10, PCDH10, PCDH18, PCDH8, PCED1B, PCOLCE, PCSK5, PDE4B, PDE4DIP, PDE8A, PDGFA, PDGFD, PDGFRB, PDGFRL, PDIA5, PDXDC1, PEX5, PFDN6, PGPEP1, PHACTR2, PHF7, PHKB, PI4KB, PIDD1, PIGQ, PIK3R6, PIP4K2A, PISD, PKMYT1, PLA2G3, PLAGL1, PLAU, PLCB3, PLCXD3, PLEKHA3, PLEKHA8, PLEKHH3, PLPP3, PLPPR3, PLSCR1, PMEL, PNCK, PNPLA8, PNRC2, POC1B-GALNT4, PODXL2, POF1B, POFUT3, POFUT4, POLQ, POLR1D, POMT1, POSTN, PPHLN1, PPIL6, PPP1R15B, PPP1R1C, PPP2R3A, PPP2R3C, PPP2R5C, PPT1, PRAM1, PRDM2, PRICKLE2, PRKAA2, PRKCD, PROCA1, PROSER3, PRR36, PRRG4, PRTFDC1, PRUNE2, PRX, PSEN1, PSMD11, PSMG1, PTCH1, PTGR3, PTGS1, PTHLH, PTPN21, PTPRF, PWP1, QNG1, QPCTL, QSOX1, QSOX2, RAB1B, RAB20, RAB27B, RAB6A, RAB6B, RAB6C, RAB6D, RARRES1, RASGEF1A, RASGRF1, RASGRP3, RASSF2, RASSF6, RBFOX1, RBM20, RBP2, RBP5, RC3H1, RCBTB2, REDIC1, RELN, RER1, RET, RFC2, RFK, RFX2, RGL1, RGS18, RHBDD2, RHOF, RHOH, RIMBP2, RIN2, RINT1, RIOK3, RIPOR1, RIT2, RMDN2, RNF121, RNF125, RNF157, RNF182, RNF214, RNF224, RNF24, RNPEP, RPGR, RPL12, RPRD1A, RPS12, RPUSD1, RRAD, RRAGA, RRAGB, RTL3, RUSF1, RXRA, RXYLT1, RYK, RYR1, S100A1, S100A3, S1PR2, SACM1L, SAMD12, SART1, SAXO2, SCAMP2, SCAMP4, SCAND3, SCARF1, SCG2, SCLY, SCOC, SCPEP1, SCRN2, SDC4, SDCBP2, SDE2, SDF4, SEC11A, SEC11C, SEC14L5, SEC16A, SEC22C, SELENOP, SEMA3C, SEMA3D, SEMA6D, SERPINE2, SERTAD1, SGCE, SGMS1, SGSM3, SH3BP2, SH3BP5L, SHARPIN, SHLD1, SIGLEC11, SIGLEC15, SIPA1, SIPA1L2, SIPA1L3, SLA2, SLC16A13, SLC17A1, SLC18B1, SLC20A1, SLC23A2, SLC24A3, SLC26A11, SLC29A3, SLC30A5, SLC30A6, SLC30A7, SLC35A2, SLC35A5, SLC35C1, SLC35D2, SLC35D4, SLC35E1, SLC35F2, SLC35F3, SLC35H1, SLC36A4, SLC38A10, SLC38A12, SLC39A14, SLC43A1, SLC5A1, SLC68A1, SLC6A16, SLC6A4, SLC6A9, SLPI, SMAD6, SMAP1, SMCO1, SMIM13, SMIM5, SMIM7, SMPDL3B, SMYD4, SNAPIN, SNTB2, SNX29, SNX31, SORT1, SOSTDC1, SOX15, SOX7, SPAG11A, SPAG11B, SPATA25, SPATA6, SPCS1, SPEM2, SPINK4, SPNS1, SPP1, SPRY1, SPRY4, SPSB4, SPTBN1, SRCAP, SREBF1, SRGN, ST6GALNAC1, ST6GALNAC4, ST8SIA2, ST8SIA3, ST8SIA4, STK26, STMN3, STMN4, STX10, STX12, STX5, STX6, SULT1B1, SUN3, SURF4, SUSD5, SYAP1, SYCE3, SYDE1, SYDE2, SYNC, SYNGR2, SYNGR4, SYT15, SYT15B, SYTL2, TAF11, TAF7, TANGO6, TATDN3, TBC1D14, TBC1D22A, TBC1D23, TBC1D5, TCP11L1, TCTN2, TDRD3, TEDC1, TENT4A, TEPSIN, TEX26, TFAP2D, TFR2, TGFB1, TGOLN2, THAP10, THAP2, TIMP1, TIMP3, TJAP1, TLR4, TLR5, TM9SF1, TM9SF3, TMBIM4, TMC8, TMED10, TMED3, TMEM115, TMEM123, TMEM130, TMEM132E, TMEM165, TMEM168, TMEM176B, TMEM181, TMEM184B, TMEM196, TMEM214, TMEM25, TMEM41A, TMEM53, TMEM74, TMEM74B, TMEM80, TMEM86A, TMEM87A, TMEM87B, TMF1, TMPRSS11E, TNFAIP2, TNFSF9, TNNT1, TNRC6A, TOM1L2, TP53I11, TP73, TPD52, TPST1, TRAF3IP2, TRAPPC12, TRAPPC3, TRAPPC3L, TRAPPC9, TREM1, TREML1, TRIM22, TRIM55, TRIP11, TRPM1, TRRAP, TSC22D3, TSHZ2, TSLP, TSNAX, TSPAN3, TSPAN31, TSPAN9, TSPYL5, TSR3, TTC33, TTPAL, TTR, TVP23B, TVP23C, TVP23C-CDRT4, TXNDC15, TYMP, UBAC1, UBASH3A, UBXN6, UGT3A2, UNC13B, USO1, USP32, USP33, USP8, VAMP4, VAMP8, VGF, VPS51, VPS53, VPS54, VTI1A, VTI1B, VWA5B2, WDFY1, WDR41, WDR44, WDR45B, WDR77, WDR88, WDTC1, WIPI1, WNT10B, WSCD1, WWC1, WWOX, WWP1, XKR8, YIF1A, YIF1B, YIPF1, YIPF2, YIPF3, YIPF4, YIPF5, ZBBX, ZBED5, ZBTB5, ZC3H12B, ZC3H12C, ZC3H6, ZC3HAV1, ZCCHC4, ZCWPW1, ZDHHC13, ZDHHC17, ZDHHC21, ZDHHC3, ZDHHC7, ZDHHC9, ZFAND4, ZFPL1, ZKSCAN2, ZMYM5, ZMYND19, ZMYND8, ZNF143, ZNF148, ZNF18, ZNF208, ZNF25, ZNF280D, ZNF287, ZNF326, ZNF461, ZNF526, ZNF527, ZNF532, ZNF564, ZNF569, ZNF576, ZNF622, ZNF629, ZNF682, ZNF75D, ZNF90, ZNRF3, ZYG11B
Column: MSB-19-e11127-s004.xlsx-GOLGI_HPA-Ensembl
Caption: surprise, the majority (76%; 1,437 proteins, including EGFR; see the complete list in Dataset **EV2**)  Dataset EV2  Click here for additional data file

Genes (1124): ABCA7, ABCB6, ABCC4, ABCC8, ABCG1, ACAP1, ACAP3, ACBD3, ACCS, ACHE, ACSL4, ADAMTSL5, ADAT2, ADCY6, ADGRF3, ADI1, AFP, AFTPH, AGPAT4, AGTRAP, AHSG, AIG1, AJUBA, AKAP9, AKR1E2, AKR7A2, AKR7A3, ALB, ALG2, ALKBH5, ALX1, AMBP, AMFR, AMIGO2, ANAPC10, ANGPTL2, ANGPTL8, ANKRD26, ANKRD40, ANKRD49, ANO9, AOC3, AP1AR, AP1B1, AP1S1, AP1S2, AP3B1, AP3B2, AP5B1, APAF1, APBA1, APBA2, APC, APLP1, APOH, APOM, APP, ARCN1, ARF1, ARFGAP1, ARFGAP2, ARFGAP3, ARFGEF1, ARFGEF2, ARFIP1, ARFIP2, ARFRP1, ARHGAP15, ARHGAP32, ARHGEF10L, ARL1, ARL15, ARL2, ARL4D, ARMCX3, ARR3, ARSA, ARSB, ARSI, ARSL, ASB13, ASB7, ASCC3, ASH1L, ASIC1, ASIC4, ASTN1, ATAT1, ATP11A, ATP2C1, ATP6V0A1, ATP7A, ATP7B, ATR, B2M, B3GALNT2, B3GNT7, B3GNT9, B4GALNT3, B4GALT1, B4GALT2, B4GALT3, B4GALT4, BARX2, BDKRB2, BEGAIN, BET1L, BGN, BHLHA15, BICD2, BIRC6, BLOC1S3, BLZF1, BORCS6, BPNT2, BROX, BRSK2, BSDC1, BST2, BTG4, C11orf24, C12orf43, C15orf40, C17orf75, C19orf18, C19orf38, C1QTNF2, C1QTNF3, C1QTNF4, C1orf162, C2orf80, C4BPB, C4orf33, C5AR1, C5orf15, C6orf132, C8orf34, C9orf85, CACNB3, CALHM5, CALML4, CAND1, CANT1, CAPN9, CASP10, CAV1, CAVIN4, CCAR1, CCDC110, CCDC126, CCDC136, CCDC154, CCDC170, CCDC186, CCDC25, CCDC68, CCDC69, CCDC71L, CCDC91, CCL15, CCL2, CCN2, CCNB2, CCNI, CCNI2, CCNJ, CCPG1, CD1B, CD1C, CD1E, CD2, CD300C, CD36, CD37, CD3E, CD40LG, CD44, CD59, CD68, CD74, CD83, CD99, CDC123, CDC25A, CDH1, CDH15, CDH9, CDK13, CDK15, CEP85, CERT1, CES2, CFAP141, CFAP20DC, CGREF1, CHEK2, CHI3L1, CHRM4, CHST11, CHST12, CHST13, CHST14, CHST2, CHST3, CIMAP1D, CIMIP5, CLASP2, CLCN5, CLEC14A, CLEC2D, CLSPN, CMTM4, CMTM5, CNKSR2, COG2, COG3, COG4, COG5, COG6, COG7, COG8, COL17A1, COL18A1, COL8A2, COLEC12, COMMD9, COMP, COMTD1, COPA, COPB1, COPB2, COPE, COPG1, COQ10A, CORO6, CPA2, CPA3, CPEB4, CPQ, CRACD, CRYL1, CSF2RB, CSGALNACT1, CST3, CTSL, CTTN, CUL5, CUX1, CWF19L1, CWH43, CXCL16, CXCL8, CXXC4, CYB5D1, CYB5R2, CYP2D6, CYP2U1, CYTH2, DAPK2, DCBLD2, DCC, DCLRE1C, DDX31, DDX54, DELE1, DENND11, DENND4B, DENND4C, DENND5A, DEPDC1B, DHRS11, DHRS12, DHX58, DKK2, DLK1, DLL3, DNAJC5, DNM2, DNM3, DNMBP, DOCK4, DOK2, DPH5, DPP7, DPY30, DRAM2, DSCAM, DTX3, DUSP10, DUX4, DYM, EAPP, EBAG9, EDN1, EEF1G, EFCAB14, EFHD1, EHF, EI24, EMC8, EMILIN3, ENPP2, ENPP6, ENTPD6, EOMES, EPHA2, EPS8, ERAP2, ERGIC2, ERI2, ERICH5, ERMAP, ESCO2, ESD, EVI5, EXOC3L2, EXT2, F5, FABP3, FABP7, FAM107B, FAM114A1, FAM149A, FAM174A, FAM174C, FAM178B, FAM184A, FAM199X, FAM20B, FAM20C, FAM219A, FAM219B, FAM222A, FAM228B, FAM229B, FAM241A, FAM3C, FAM78B, FAM89A, FAM8A1, FAR2, FBXL14, FBXL8, FBXO31, FBXW4, FCGBP, FCGR1A, FCGR2A, FEM1A, FEZ2, FKBP14, FKBP9, FKRP, FLNB, FLOT1, FMNL2, FMNL3, FNDC3A, FPR1, FRMD3, FRMD4A, FRMD4B, FSD1L, FURIN, FUT6, FUT7, FUT8, G2E3, GABRD, GAGE1, GAGE10, GAGE12C, GAGE12D, GAGE12E, GAGE12F, GAGE12G, GAGE12H, GAGE12J, GAGE13, GAGE2A, GAGE2E, GAK, GAL, GALE, GALK1, GALNT10, GALNT14, GALNT15, GALNT17, GALNT18, GALNT2, GALNT3, GALNT4, GALNT5, GALNT6, GALNT7, GALNT8, GAPT, GASK1B, GBA2, GBF1, GBP4, GCC1, GCC2, GCGR, GCK, GCNT2, GCNT3, GCNT4, GDF15, GDF9, GDPD5, GFRA1, GGA1, GGA2, GGA3, GIMAP7, GIPC3, GLB1, GLG1, GLIPR1L2, GLT8D2, GLYATL1, GLYATL1B, GLYCTK, GNAI2, GNAI3, GNB1, GNB3, GNPDA1, GNPDA2, GNPTAB, GOLGA1, GOLGA2, GOLGA3, GOLGA4, GOLGA5, GOLGA8A, GOLGA8B, GOLGB1, GOLIM4, GOLM1, GOLM2, GOLPH3, GOLPH3L, GOPC, GORAB, GORASP1, GORASP2, GOSR2, GPATCH1, GPC6, GPR107, GPR108, GPSM1, GRAMD2B, GSKIP, GSX1, GTPBP1, H1-0, HACL2, HCST, HDAC3, HDAC5, HELLS, HEPN1, HFM1, HGD, HHAT, HID1, HLA-A, HLA-DQB1, HMCN1, HMOX1, HOOK3, HOXB6, HPS3, HS6ST2, HSD17B13, HSPA12A, HSPB6, HYI, IFITM1, IFNGR2, IGF2R, IGFBP1, IGFBP5, IGFBP7, IGSF9B, IL17RD, IL18, IL6ST, INHA, INMT, INPP5E, INPPL1, IRX1, ISLR, ITIH2, ITIH5, ITM2A, ITM2B, JAG1, JAKMIP2, JAM3, JHY, KCNF1, KCNJ12, KCNJ18, KCNS3, KCTD15, KDELR1, KEL, KIAA0319L, KIAA1210, KIAA1755, KIAA2013, KIF12, KLF5, KLHL20, KRABD1, KRT2, LACTB2, LAMC2, LAMTOR1, LAPTM4A, LAPTM4B, LAT, LAX1, LCK, LDLRAD1, LFNG, LGI4, LGR5, LHFPL4, LHX1, LIG1, LINGO4, LITAF, LMX1A, LRAT, LRBA, LRIG2, LRRC27, LRRC28, LRRC4, LRRC43, LRRC63, LRRC8C, LRRTM1, LTBR, LY75, LYN, LYSET, LYZ, MAB21L4, MAFB, MAGEA9, MAGEA9B, MAL, MALRD1, MAN1A1, MAN1A2, MAN2A1, MANEA, MANEAL, MANSC1, MAP2K7, MAPK4, MARCHF1, MARCO, MARF1, MASP2, MATN3, MAX, MBNL3, MBOAT4, MCOLN1, MDFIC, MDGA1, MDM2, MED13L, MED8, MEST, METTL15, METTL26, MFAP3, MGAT2, MGAT4A, MGAT4B, MICAL2, MICB, MID1, MIF4GD, MIMS1, MINAR1, MKRN2OS, MLST8, MMP11, MPHOSPH9, MPIG6B, MPLKIP, MPPE1, MPZL3, MS4A12, MS4A3, MSH6, MVB12B, MYLK4, MYOM3, MYRIP, MZB1, NAA11, NAA25, NAB1, NADSYN1, NAPRT, NBAS, NBEA, NBN, NCKAP5, NCOA4, NCOA7, NECAB3, NEO1, NETO1, NETO2, NHLH1, NIPA2, NIPAL1, NKX2-1, NLGN3, NLRP2, NLRP5, NLRP7, NMT2, NNMT, NOD2, NOVA2, NPTX2, NPY, NRTN, NSF, NSG2, NSUN6, NTAN1, NTF4, NUCB1, NUCB2, NUDT18, NUDT7, NYAP1, NYNRIN, OAZ2, OCEL1, OGFRL1, ORM1, ORM2, OSBP, OSBPL10, OSBPL11, OSBPL9, OTUD1, OTUD6B, P3H2, PAGE4, PAM, PANK3, PAQR8, PARP10, PCDH10, PCDH18, PCDH8, PCED1B, PCOLCE, PCSK5, PDE4B, PDE4DIP, PDE8A, PDGFA, PDGFD, PDGFRB, PDGFRL, PDIA5, PDXDC1, PEX5, PFDN6, PGPEP1, PHACTR2, PHF7, PHKB, PI4KB, PIDD1, PIGQ, PIK3R6, PINX1, PIP4K2A, PISD, PKMYT1, PLA2G3, PLAGL1, PLAU, PLCB3, PLCXD3, PLEKHA3, PLEKHA8, PLEKHH3, PLPP3, PLPPR3, PLSCR1, PMEL, PNCK, PNPLA8, PNRC2, POC1B-GALNT4, PODXL2, POF1B, POFUT3, POFUT4, POLQ, POLR1D, POMT1, POSTN, PPHLN1, PPIL6, PPP1R15B, PPP1R1C, PPP2R3A, PPP2R3C, PPP2R5C, PPT1, PRAM1, PRDM2, PRICKLE2, PRKAA2, PRKCD, PROCA1, PROSER3, PRR36, PRRG4, PRTFDC1, PRUNE2, PRX, PSEN1, PSMD11, PSMG1, PTCH1, PTGR3, PTGS1, PTHLH, PTPN21, PTPRF, PWP1, QNG1, QPCTL, QSOX1, QSOX2, RAB1B, RAB20, RAB27B, RAB6A, RAB6B, RAB6C, RAB6D, RARRES1, RASGEF1A, RASGRF1, RASGRP3, RASSF2, RASSF6, RBFOX1, RBM20, RBP2, RBP5, RC3H1, RCBTB2, REDIC1, RELN, RER1, RET, RFC2, RFK, RFLNA, RFX2, RGL1, RGS18, RHBDD2, RHOF, RHOH, RIMBP2, RIN2, RINT1, RIOK3, RIPOR1, RIT2, RMDN2, RNF121, RNF125, RNF157, RNF182, RNF214, RNF224, RNF24, RNPEP, RPGR, RPL12, RPRD1A, RPS12, RPUSD1, RRAD, RRAGA, RRAGB, RTL3, RUSF1, RXRA, RXYLT1, RYK, RYR1, S100A1, S100A3, S1PR2, SACM1L, SAMD12, SART1, SAXO2, SCAMP2, SCAMP4, SCAND3, SCARF1, SCG2, SCLY, SCOC, SCPEP1, SCRN2, SDC4, SDCBP2, SDE2, SDF4, SEC11A, SEC11C, SEC14L5, SEC16A, SEC22C, SELENOP, SEMA3C, SEMA3D, SEMA6D, SERPINE2, SERTAD1, SGCE, SGMS1, SGSM3, SH3BP2, SH3BP5L, SHARPIN, SHLD1, SIGLEC11, SIGLEC15, SIPA1, SIPA1L2, SIPA1L3, SLA2, SLC16A13, SLC17A1, SLC18B1, SLC20A1, SLC23A2, SLC24A3, SLC26A11, SLC29A3, SLC30A5, SLC30A6, SLC30A7, SLC35A2, SLC35A5, SLC35C1, SLC35D2, SLC35D4, SLC35E1, SLC35F2, SLC35F3, SLC35H1, SLC36A4, SLC38A10, SLC38A12, SLC39A14, SLC43A1, SLC5A1, SLC68A1, SLC6A16, SLC6A4, SLC6A9, SLPI, SMAD6, SMAP1, SMCO1, SMIM13, SMIM5, SMIM7, SMPDL3B, SMYD4, SNAPIN, SNTB2, SNX29, SNX31, SORT1, SOSTDC1, SOX15, SOX7, SPAG11A, SPAG11B, SPATA25, SPATA6, SPCS1, SPEM2, SPINK4, SPNS1, SPP1, SPRY1, SPRY4, SPSB4, SPTBN1, SRCAP, SREBF1, SRGN, ST6GALNAC1, ST6GALNAC4, ST8SIA2, ST8SIA3, ST8SIA4, STK26, STMN3, STMN4, STX10, STX12, STX5, STX6, SULT1B1, SUN3, SURF4, SUSD5, SYAP1, SYCE3, SYDE1, SYDE2, SYNC, SYNGR2, SYNGR4, SYT15, SYTL2, TAF11, TAF7, TANGO6, TATDN3, TBC1D14, TBC1D22A, TBC1D23, TBC1D5, TCP11L1, TCTN2, TDRD3, TEDC1, TENT4A, TEPSIN, TEX26, TFAP2D, TFR2, TGFB1, TGOLN2, THAP10, THAP2, TIMP1, TIMP3, TJAP1, TLR4, TLR5, TM9SF1, TM9SF3, TMBIM4, TMC8, TMED10, TMED3, TMEM115, TMEM123, TMEM130, TMEM132E, TMEM165, TMEM168, TMEM176B, TMEM181, TMEM184B, TMEM196, TMEM214, TMEM25, TMEM41A, TMEM53, TMEM74, TMEM74B, TMEM80, TMEM86A, TMEM87A, TMEM87B, TMF1, TMPRSS11E, TNFAIP2, TNFSF9, TNNT1, TNRC6A, TOM1L2, TP53I11, TP73, TPD52, TPST1, TRAF3IP2, TRAPPC12, TRAPPC3, TRAPPC3L, TRAPPC9, TREM1, TREML1, TRIM22, TRIM55, TRIP11, TRPM1, TRRAP, TSC22D3, TSHZ2, TSLP, TSNAX, TSPAN3, TSPAN31, TSPAN9, TSPYL5, TSR3, TTC33, TTPAL, TTR, TVP23B, TVP23C, TVP23C-CDRT4, TXNDC15, TYMP, UBAC1, UBASH3A, UBXN6, UGT3A2, UNC13B, USO1, USP32, USP33, USP8, VAMP4, VAMP8, VGF, VPS51, VPS53, VPS54, VTI1A, VTI1B, VWA5B2, WDFY1, WDR41, WDR44, WDR45B, WDR77, WDR88, WDTC1, WIPI1, WNT10B, WSCD1, WWC1, WWOX, WWP1, XKR8, YIF1A, YIF1B, YIPF1, YIPF2, YIPF3, YIPF4, YIPF5, ZBBX, ZBED5, ZBTB5, ZC3H12B, ZC3H12C, ZC3H6, ZC3HAV1, ZCCHC4, ZCWPW1, ZDHHC13, ZDHHC17, ZDHHC21, ZDHHC3, ZDHHC7, ZDHHC9, ZFAND4, ZFPL1, ZKSCAN2, ZMYM5, ZMYND19, ZMYND8, ZNF143, ZNF148, ZNF18, ZNF208, ZNF25, ZNF280D, ZNF287, ZNF326, ZNF461, ZNF526, ZNF527, ZNF532, ZNF564, ZNF569, ZNF576, ZNF622, ZNF629, ZNF682, ZNF75D, ZNF90, ZNRF3, ZYG11B
Column: MSB-19-e11127-s004.xlsx-GOLGI_HPA-Gene
Caption: surprise, the majority (76%; 1,437 proteins, including EGFR; see the complete list in Dataset **EV2**)  Dataset EV2  Click here for additional data file

Paper: PMC10090951 (part 1 of 3)
